Gene lists read by software from the paper's tables and supplementary files (Rummagene). Names were converted to human gene symbols, whatever the organism studied; row order is not kept.

Genes (150): ABLIM3, ADAMTSL1, ADAT2, ADGRG3, AGBL4, AKAP6, ANKS1B, AP3B1, ARFGEF3, ARL15, ASTN2, ATF6, ATG7, ATP8A2, ATP8B4, C12orf42, C19orf44, CACNA2D3, CACNG3, CALN1, CAP2, CCDC27, CD53, CDK14, CENPF, CEP112, CEP120, CMIP, CNTN4, CNTNAP2, CORO2B, CRHR1, CYP26B1, CYP39A1, DACH1, DAG1, DNER, DOCK10, DSG3, DTNA, EFCAB6, EFNA5, EFNB2, EPHB1, ERGIC1, ESRRB, F7, FAM171A1, FAM184A, FAM227B, FGF5, FOXN3, FSTL4, GAREM1, GPR161, GPSM2, GRIK2, GSK3B, GUCY1A2, HDAC9, HEATR4, HEY2, HIP1, HOMEZ, HTT, IFT88, IL12RB2, INTS6, ITSN1, JPH3, KCNMA1, KIAA1217, KSR2, LACTB2, LARS2, LCP1, LDB2, LEF1, LRFN5, LRP6, LRRC7, LYPD6B, MACROD2, MAD1L1, MARCHF4, MARK3, MATN2, MCM10, MTFR1, MTUS2, MYO10, MYOF, MYT1L, NCOA7, NKAIN2, NRCAM, NRXN3, NTM, PAG1, PARL, PDE7B, PDGFD, PGGT1B, PLCB1, PLXNA4, POLR3B, PPP3CA, PRKCH, PRMT8, PTPRE, PTPRU, RAD51B, RARB, RBFOX1, RHD, RNLS, RPS6KC1, SAP130, SCN8A, SCRN1, SEMA5A, SERPINE2, SF3B1, SIRPB1, SKAP1, SLC44A5, SLC7A2, SMCO2, SNX29, SORCS3, SPATS2L, STK39, SUDS3, SV2B, TCP11L2, TDG, TECPR2, TENM4, TGFB3, TOX2, TPK1, TUSC3, UBE2H, VRK3, VSTM4, WDR72, ZDHHC21, ZEB2, ZNF385B, ZNF560
Column: srep08140-s3.xls-Genes-Significant_genes
Caption: Supplementary InformationSupplementary File 2

Genes (891): ABCA10, ABCA13, ABCA6, ABCB1, ABCB5, ABCC1, ABLIM1, ABLIM3, ACADSB, ACVR2A, ACYP2, ADAM10, ADAM17, ADAMTS17, ADAMTSL1, ADAMTSL3, ADAR, ADARB1, ADARB2, ADAT2, ADCY2, ADCY8, ADGRB3, ADGRF5, ADGRG3, ADGRL3, ADGRV1, ADK, ADRA1B, AFG2A, AFG2B, AGBL3, AGBL4, AGXT2, AKAP6, ALPK3, ANAPC4, ANK2, ANKRD28, ANKRD44, ANKS1B, ANO10, ANO3, ANO4, AP3B1, APBA1, APOH, ARFGEF3, ARHGAP24, ARHGAP26, ARHGAP28, ARHGEF11, ARID4B, ARL15, ARPP21, ASB5, ASNS, ASTN2, ATF6, ATG7, ATP10B, ATP1B3, ATP2B4, ATP8A2, ATP8B4, ATRNL1, AUH, B3GNT2, B4GALT5, BARD1, BAZ1B, BCAN, BCL6B, BDP1, BHLHE40, BLK, BLVRA, BMP5, BMPR2, BNC2, BPGM, BRCA2, BTAF1, BTBD16, BTBD3, BTBD9, BTG4, BTN3A3, BUD13, C10orf120, C12orf42, C12orf71, C19orf44, C1QTNF7, C1orf54, C2orf80, C8orf48, C9, CACNA1C, CACNA1E, CACNA2D1, CACNA2D3, CACNG3, CADM2, CADPS, CALN1, CAMK1D, CAMK2D, CAMKMT, CAMTA1, CAP2, CATSPER2, CCBE1, CCDC112, CCDC148, CCDC27, CCDC60, CCDC85A, CCKAR, CCND2, CCP110, CCSER2, CD247, CD44, CD53, CDC16, CDC42BPA, CDH13, CDH18, CDH23, CDH4, CDH6, CDK14, CDK18, CELF6, CEMIP, CENPF, CEP112, CEP120, CEP135, CEP85L, CFAP418, CFAP53, CFAP95, CFH, CFHR4, CHAF1B, CHD9, CHIT1, CHRM3, CHST11, CKMT1A, CKS2, CLCN1, CLOCK, CLSTN2, CMIP, CMYA5, CNOT2, CNTN1, CNTN3, CNTN4, CNTNAP2, CNTNAP4, COBLL1, COL23A1, COL24A1, COL28A1, COL4A4, COLGALT2, COMMD10, CORO2B, CPD, CPEB4, CPNE4, CPNE8, CPS1, CPSF2, CREB5, CRHR1, CRY1, CSGALNACT1, CSMD1, CSMD3, CTNNA2, CTNNA3, CTTNBP2NL, CUL1, CWF19L2, CXADR, CXCL1, CYP19A1, CYP26B1, CYP39A1, CYP4F11, DAAM2, DAB1, DAB2IP, DACH1, DAG1, DAGLA, DCC, DDX60L, DEFA4, DEFB110, DEPTOR, DEUP1, DGKB, DGKH, DGKI, DGUOK, DHX36, DLC1, DLGAP1, DNAH11, DNAH5, DNAJC25, DNER, DNHD1, DNMT3B, DOCK10, DOCK2, DOCK8, DOK5, DPP10, DPP6, DPYD, DRAM2, DSCAM, DSG1, DSG2, DSG3, DTNA, E2F3, EEF2K, EFCAB6, EFNA5, EFNB2, EGFR, EHD4, EHHADH, EIF4G2, EIF4G3, EML6, ENDOU, ENOX1, ENPP3, ENPP6, ENTREP2, EPB41L2, EPB41L3, EPB41L4B, EPHA4, EPHA5, EPHA7, EPHB1, ERAP1, ERC2, ERCC4, ERGIC1, ESPNL, ESRRB, ETFA, ETV6, EXOC3, EYA2, F13A1, F7, FADS2, FAF1, FAM110B, FAM120A, FAM171A1, FAM184A, FAM221B, FAM227B, FAM81A, FAP, FARP1, FBXL17, FBXL7, FBXO28, FBXO3, FGF14, FGF2, FGF5, FHIT, FMN1, FMN2, FMNL3, FOXN3, FRAS1, FRMD3, FRMD4A, FRMD6, FRRS1, FRY, FSHR, FSTL4, FSTL5, FTO, FUT8, FYB1, FYB2, GABRB1, GABRG3, GALNT13, GALNT14, GALNT15, GALNT17, GALNT7, GALNTL6, GAPT, GAREM1, GAS7, GCC2, GDAP1, GFM1, GIMAP8, GJB4, GLDN, GLG1, GMDS, GMPR, GNAI1, GNAL, GNG4, GPAM, GPC5, GPC6, GPM6A, GPR107, GPR149, GPR156, GPR158, GPR161, GPSM2, GRIA4, GRID1, GRID2, GRIK1, GRIK2, GRIN2B, GRIN3A, GRK4, GRXCR1, GSK3B, GTF2F2, GTF3C4, GUCY1A2, HAO1, HDAC9, HEATR4, HECTD4, HEY2, HIP1, HIVEP2, HNRNPK, HOMEZ, HPGD, HPX, HS3ST3A1, HSDL2, HSPBAP1, HTR2A, HTT, HUNK, HYDIN, IFRD1, IFT88, IGFBP1, IKZF2, IL12RB2, IL20RA, IL7R, IMMP2L, INPP4B, INTS6, IRF2, ISCA1, ITGA8, ITGA9, ITGB1, ITPR2, ITSN1, IWS1, JAZF1, JOSD1, JPH3, KBTBD12, KCNB1, KCND2, KCNH8, KCNIP1, KCNIP4, KCNJ3, KCNJ6, KCNMA1, KCNMB1, KCNN3, KCNQ5, KCTD1, KCTD18, KDM4C, KDSR, KHDRBS2, KIAA0825, KIAA1191, KIAA1217, KIAA1328, KIAA1549L, KIF16B, KITLG, KLF7, KLHL1, KLHL14, KSR2, L3MBTL3, LACTB2, LAMA2, LARS2, LCP1, LDB2, LEF1, LGR5, LIMS1, LINGO2, LIPC, LIPI, LMNTD1, LMTK2, LMX1A, LPAR1, LPIN1, LPP, LRFN2, LRFN5, LRMDA, LRP1B, LRP6, LRRC4C, LRRC7, LRRK2, LTBP1, LVRN, LY75, LY86, LYPD6B, LYSMD2, MACF1, MACROD2, MAD1L1, MAGI1, MAGI2, MAGI3, MALRD1, MAMDC2, MAML2, MAN2A1, MANBA, MAP1B, MAP2, MAP4K3, MARCHF4, MARK3, MASP1, MAST4, MATN2, MATR3, MBD5, MBNL2, MCC, MCM10, MCPH1, MCTP1, MCTP2, MCU, MDGA1, MED13L, MEF2A, MEGF11, MEP1A, MEP1B, MET, METAP1, MFAP5, MIPEP, MKLN1, MKRN2OS, MORF4L1, MPP4, MPPED2, MS4A14, MS4A7, MSH3, MSRA, MTFR1, MTMR11, MTUS1, MTUS2, MUC15, MYH13, MYH15, MYO10, MYO16, MYO3A, MYO5B, MYO9A, MYOCD, MYOF, MYRF, MYT1L, NAA25, NAA30, NAALADL2, NALCN, NAV2, NBEA, NBN, NCAM2, NCOA7, NCOR2, NDUFB6, NEDD4L, NEK10, NEO1, NFE2L2, NISCH, NKAIN2, NKAIN3, NKTR, NLGN1, NOCT, NOL4, NPAS3, NPHP1, NRCAM, NRG3, NRXN1, NRXN3, NSUN7, NT5C3A, NT5DC1, NTM, NTRK3, NUAK1, NUDT19, NUP37, NXPE4, NXPH1, NXPH2, OLFM4, OR2A14, OR51E1, OR6A2, OR8G1, OSBP2, OTOGL, OXCT1, PAG1, PAIP2B, PAMR1, PAPPA2, PARL, PARP4, PARVB, PATJ, PAX5, PAX8, PCCA, PCDH15, PCDHGA2, PCSK5, PDE10A, PDE1C, PDE2A, PDE4D, PDE7B, PDE9A, PDGFD, PDHX, PELI1, PGAP1, PGBD5, PGGT1B, PGM2L1, PGM3, PIP5K1B, PKHD1, PKHD1L1, PKIB, PKP4, PLAC9, PLCB1, PLCB4, PLCG2, PLCL1, PLEKHS1, PLPPR1, PLS1, PLXDC2, PLXNA4, PLXNC1, PNLIPRP3, PODN, POLG, POLR3A, POLR3B, POMP, POSTN, POTEA, POU6F2, PPFIA2, PPFIBP1, PPM1H, PPP3CA, PRAG1, PRDM16, PRDM5, PRG3, PRICKLE2, PRKCH, PRKD1, PRKG1, PRMT8, PROM1, PRRC1, PRTFDC1, PTBP2, PTCHD4, PTGFR, PTPN22, PTPRD, PTPRE, PTPRR, PTPRT, PTPRU, QRFPR, RAB14, RAD51B, RALYL, RARB, RASGRF2, RASSF3, RBFOX1, RBL2, RBMS3, RBPMS, RCAN2, RCOR1, RELN, REPS1, RGS6, RGS7, RHD, RHOBTB3, RIT2, RMDN2, RNASEH2B, RND1, RNF114, RNF14, RNF144A, RNLS, RNPEP, ROR1, RORA, RPS6KC1, RPTOR, RYR2, RYR3, SAP130, SCARB1, SCFD1, SCHIP1, SCN3A, SCN8A, SCN9A, SCP2, SCRN1, SDK1, SEC24D, SEMA4D, SEMA5A, SERPINA6, SERPINE2, SF3B1, SGCD, SGCZ, SGK2, SH2D5, SH3GL3, SH3RF2, SHANK2, SHB, SHLD1, SIRPB1, SKAP1, SLC17A9, SLC1A2, SLC1A3, SLC24A3, SLC25A21, SLC25A44, SLC27A6, SLC2A12, SLC2A13, SLC31A1, SLC35F3, SLC35F4, SLC36A1, SLC37A1, SLC38A1, SLC38A10, SLC39A11, SLC39A8, SLC3A1, SLC44A5, SLC7A2, SLCO1B1, SLCO3A1, SLFN12, SLIT3, SMAP1, SMARCAD1, SMC5, SMCO2, SNAP25, SNAPC1, SNX25, SNX29, SNX3, SORCS3, SOX5, SP110, SPAAR, SPAG16, SPATA13, SPATA16, SPATA17, SPATS2L, SPOCK3, SPRING1, SPTLC3, SREK1IP1, SSR3, ST3GAL5, ST6GALNAC3, ST8SIA6, STARD13, STK39, STPG2, STXBP4, STXBP5L, SUDS3, SUGCT, SV2B, SV2C, SYMPK, SYN3, SYNE1, SYNE2, SYNPO2, SYNPR, SYT1, SYT6, TAF1B, TAFA1, TAFA2, TANC1, TAOK3, TBC1D32, TBC1D9B, TBX15, TBX19, TCP11L2, TDG, TEAD1, TECPR2, TECTA, TENM2, TENM4, TGFB3, THADA, THEM5, THRB, THSD4, THSD7A, THSD7B, TIAM1, TLR4, TM2D1, TMED2, TMEM108, TMEM131, TMEM131L, TMEM135, TMEM220, TMOD2, TMOD3, TNFAIP8, TNFRSF9, TNIK, TNR, TOX, TOX2, TPD52, TPD52L1, TPH2, TPK1, TRABD2A, TRDN, TREML4, TRHDE, TRIM9, TRIO, TRPC1, TRPC4, TRPM1, TRPM3, TRPS1, TSC1, TSG101, TSHZ2, TSPAN9, TSPYL1, TSPYL4, TTC29, TTC3, TTK, TUSC3, TUT7, TXN, UACA, UBE2F, UBE2H, UBE3A, ULK4, UNC13C, UNC5C, UNC5D, USH2A, USP15, USP34, USP43, UTP25, VAT1L, VCAN, VEPH1, VKORC1L1, VNN1, VPS13B, VPS8, VRK3, VSTM4, VTI1A, WDR17, WDR7, WDR72, WRN, WWC2, WWOX, XKR4, XKR6, XKR9, XYLT1, YAF2, YEATS2, ZBTB16, ZBTB20, ZC3H12C, ZCCHC4, ZDHHC21, ZEB2, ZFAT, ZFP64, ZFYVE26, ZFYVE28, ZMAT4, ZNF311, ZNF343, ZNF346, ZNF385B, ZNF385D, ZNF521, ZNF560, ZNF624, ZNF678, ZNF804B, ZNHIT6, ZW10
Column: srep08140-s2.xls-Genes-Significant_genes
Caption: Supplementary InformationSupplementary File 1

Paper: PMC4311249
